Paper: PMC12377943
Gene lists read by software from the paper's tables and supplementary files (Rummagene). Names were converted to human gene symbols, whatever the organism studied; row order is not kept.

Column: JCPE-52-1263-s004.xlsx-Supplemental_Table_11-Unnamed_7
Genes (1098): AADAC, ABCA10, ABCA4, ABCA8, ABCC9, ABCG2, ACKR1, ACKR2, ACKR4, ACKR5, ACOD1, ACSL6, ACTA2, ACTG2, ADAMTS20, ADAMTS9, ADAMTSL2, ADCYAP1, ADCYAP1R1, ADGRF1, ADGRG6, ADH1B, ADH1C, ADM5, ADRA1A, ADRA2C, ADRB1, ADTRP, AGTR1, AHSP, AIF1L, AKR1C3, ALAS2, ALDH1A2, ALDH3A1, ALDH3B2, AMER2, AMHR2, AMTN, ANGPT4, ANGPTL1, ANGPTL5, ANK3, ANKRD28, ANKS1B, ANLN, ANO1, ANO3, ANXA10, AOC1, APCDD1L, APLN, APLNR, APOBEC3G, APOBEC3H, APOD, AQP10, AQP2, AQP7, AQP8, AQP9, ARFGEF3, ARHGAP40, ARL15, ARPP21, ART4, ASIP, ASPG, ASPM, ASPN, ATP1A2, ATP8A2, AUNIP, AURKB, AVPR1A, AVPR2, AZGP1, B3GALT1, B3GALT2, B3GNT3, B3GNT7, BAALC, BANK1, BATF, BCAN, BCHE, BCL11B, BCL2L14, BDNF, BICDL1, BIRC5, BIRC7, BLK, BLM, BMP3, BMP4, BMPER, BPGM, BTNL9, BUB1, C10orf90, C11orf16, C11orf91, C1QA, C1QB, C1QC, C1QTNF3, C20orf202, C2CD4A, C2CD4B, C2orf72, C5AR1, C6orf141, C7, CA1, CA12, CA14, CA2, CADM2, CADPS, CALB2, CALML5, CALML6, CAMK4, CAPN11, CAPNS2, CARD18, CASQ2, CASS4, CCDC102B, CCER2, CCL11, CCL14, CCL15, CCL16, CCL17, CCL18, CCL19, CCL20, CCL21, CCL22, CCL23, CCL3L3, CCL4, CCL4L2, CCL5, CCN4, CCN6, CCNB2, CCR4, CCR5, CCR6, CCR7, CCR8, CD160, CD163, CD19, CD1A, CD1B, CD1C, CD1E, CD2, CD207, CD209, CD22, CD226, CD244, CD28, CD300E, CD300LG, CD40LG, CD5, CD6, CD7, CD8A, CD8B, CD96, CDC20, CDC25C, CDCA2, CDCA3, CDH19, CDH22, CDH24, CDHR5, CDK15, CDKAL1, CDKL2, CEACAM3, CEACAM6, CEACAM7, CENPA, CEP55, CETP, CFAP73, CFD, CHI3L1, CHI3L2, CHRM3, CHRNA1, CHRNA6, CHRNA9, CHST13, CHST8, CILP, CILP2, CKAP2L, CLCA4, CLDN11, CLDN4, CLEC10A, CLEC17A, CLEC4C, CLEC4D, CLEC4E, CLEC4F, CLEC9A, CLIC5, CMA1, CMTM2, CNN1, CNR1, CNR2, CNTFR, CNTN1, CNTN3, COL10A1, COL11A1, COL12A1, COL16A1, COL19A1, COL25A1, COL26A1, COL3A1, COL4A3, COL4A6, COL6A5, COL6A6, COL7A1, COL8A2, COL9A1, COLQ, COMP, CORIN, COX4I2, COXFA4L2, CPA3, CPA5, CPA6, CPB1, CPNE7, CPVL, CPXM1, CR1, CR2, CRB2, CRHBP, CRLF1, CRTAC1, CRTAM, CRYAB, CSDC2, CSF2, CSF2RA, CSF2RB, CSF3, CSF3R, CST1, CST2, CST6, CST7, CSTA, CTHRC1, CTLA4, CTNNA2, CTNNA3, CTNNB1, CTRL, CTSG, CTSW, CTXND1, CUX2, CXCL1, CXCL11, CXCL13, CXCL17, CXCL2, CXCL6, CXCR1, CXCR6, CXXC4, CYP26A1, CYP4F2, CYS1, CYTL1, DAZL, DCAF12, DCDC2C, DCLK3, DCN, DCT, DEFB124, DEPDC1, DEPP1, DERL3, DGKB, DGKG, DHH, DIAPH3, DIO3, DLGAP5, DLK1, DLL4, DNAAF1, DNER, DOC2B, DOK7, DPP4, DPPA4, DRC11, DRD1, DRD4, DSC1, DSEL, DSG1, DTHD1, DUOX2, DUOXA2, DUSP23, DUSP26, DYNAP, DYSF, EBI3, EDN1, EDN2, EDNRB, EFNB2, EGFLAM, ELOVL2, ENAM, ENHO, ENTPD3, EOMES, EPB41, EPB42, EPHA1, ERCC6L, EREG, ERLN, ESCO2, ESM1, ESPN, EVX1, EXO1, EXOC3L1, EXOC3L2, F13A1, F2RL3, F5, FAAH2, FABP4, FABP7, FAM110D, FAM124B, FAM133A, FAM162B, FAM177B, FAM180B, FAM221B, FANK1, FASLG, FATE1, FBL, FBXO7, FCAR, FCER1A, FCER2, FCGBP, FCGR1A, FCGR3A, FCGR3B, FCN1, FCN3, FCRL1, FCRL2, FCRL3, FCRL4, FCRL6, FCRLA, FDCSP, FFAR2, FFAR4, FGFBP2, FGFR1OP2, FGFR4, FHL5, FHOD3, FIBIN, FLG, FLRT1, FLT1, FLT3, FNDC1, FOLH1, FOLR3, FOXL1, FOXN1, FOXP3, FOXS1, FPR2, FXYD2, GABRA4, GABRD, GALNTL6, GAP43, GAPDHS, GATA1, GATA3, GBP6, GCSAML, GFRA1, GJA4, GJA5, GJB1, GJB6, GLRB, GLT1D1, GLYATL2, GMPR, GNG3, GNLY, GPC3, GPIHBP1, GPR15LG, GPR171, GPR20, GPT, GRB10, GREM2, GRIK4, GRM8, GTSE1, GUCY1A2, GUCY2C, GYPA, GYPB, GYPC, GZMA, GZMB, GZMH, GZMK, GZMM, H1-5, H2AC14, H3C2, H3C3, H3C7, H3C8, HAO2, HAPLN1, HAPLN2, HBA1, HBA2, HBB, HBD, HBG2, HBM, HBQ1, HBZ, HCAR3, HDC, HECW2, HEMGN, HEPHL1, HEY1, HHIP, HIGD1B, HJURP, HLA-DQB2, HMHB1, HMMR, HNRNPH1, HOXA13, HOXA3, HOXA7, HOXA9, HOXB6, HP, HPCAL4, HPGD, HPGDS, HPSE2, HS3ST6, HSD11B1, HTR1F, HTR3A, HTRA3, IBSP, ICAM4, ICAM5, ICOS, IDO1, IDO2, IFIT1B, IFNG, IGFBP3, IGFL1, IGFL2, IGL, IGLL5, IGLON5, IGSF9B, IL11, IL11RA, IL12A, IL17A, IL17B, IL17F, IL18RAP, IL19, IL1B, IL21, IL22, IL22RA2, IL23R, IL24, IL26, IL2RA, IL33, IL33R, IL36A, IL36G, IL7R, IMPG2, INSR, IQGAP3, IRX6, ITGA2B, ITIH1, ITIH3, ITK, IVL, JAKMIP1, JPH2, JSRP1, KCNA5, KCNAB1, KCNC2, KCNE4, KCNG2, KCNH1, KCNH2, KCNIP1, KCNJ13, KCNJ2, KCNJ8, KCNK10, KCNK17, KCNK3, KCNK5, KCNMB2, KCNT1, KDR, KHDRBS2, KIF15, KIF18B, KIF20A, KIF2C, KIF5C, KIR2DL1, KIR2DL3, KIR2DL4, KIR3DL1, KIR3DL2, KIRREL3, KIT, KLHL4, KLK8, KLRB1, KLRC1, KLRC2, KLRC3, KLRC4, KLRD1, KLRF1, KLRG1, KRT1, KRT222, KRT3, KRT31, KRT4, KRT6B, KRT6C, KRT7, KRT76, KRT80, KRT81, KRT86, KRTDAP, KSR2, LAG3, LAIR2, LAMP3, LBP, LCN2, LDB3, LGALS12, LGALS2, LGALS7B, LGALS9B, LGR5, LHCGR, LHX6, LIFR, LILRA4, LILRA6, LILRB2, LILRB5, LIPG, LIPH, LIPK, LIPN, LMOD1, LPL, LRCOL1, LRRC1, LRRC10B, LRRC26, LRRC38, LRRC4C, LRRN3, LRRTM1, LSMEM2, LTA, LTB, LTF, LTK, LUM, LVRN, LY6G6C, LYPD6, LYVE1, LZTS1, MAB21L2, MARCO, MATK, MATN2, MC4R, MCEMP1, MCF2L, MCM10, MDGA2, MDM4, MECOM, MED24, MEIKIN, MELK, MEOX1, MEST, MFAP2, MFAP5, MGAM, MGARP, MGAT4C, MISP, MKI67, MKX, MLANA, MME, MMP1, MMP27, MMP3, MMRN1, MPIG6B, MRAP2, MRGPRX2, MRGPRX3, MS4A1, MS4A2, MS4A3, MSMB, MSMP, MSR1, MTMR7, MUC15, MUC3A, MUC4, MYBL1, MYBL2, MYF5, MYF6, MYH11, MYL4, MYOC, MYOCD, MYOM2, MYOM3, MYRIP, MZB1, NCAM1, NCAPG, NCOR2, NCR1, NCR3, NDP, NDST3, NEBL, NEK2, NELL1, NELL2, NFE2, NIBAN3, NKAIN2, NKAIN4, NKG7, NME8, NMUR1, NOSTRIN, NOTUM, NPPC, NPTX2, NPY1R, NRN1, NTF4, NTS, NUSAP1, NXF3, ODAM, ODAPH, OGN, OIT3, OLFM1, OLFM4, OLR1, OMD, OPN4, OPRK1, OR51E1, OSR1, OTOP3, OVOL3, P2RX2, PACSIN1, PADI2, PAEP, PAPPA2, PASK, PAX1, PAX5, PAX7, PBK, PCDH12, PCDH19, PCK1, PCOLCE2, PCSK1, PDCD1, PDE1A, PDE3B, PDK4, PDZK1IP1, PENK, PHEX, PHKG1, PHOSPHO1, PI16, PIEZO2, PIK3C2G, PILRA, PIMREG, PKD1L1, PKIB, PKMYT1, PLA1A, PLA2G2A, PLA2G7, PLCH1, PLCXD3, PLD4, PLEKHG7, PLEKHS1, PLLP, PLN, PLP1, PLPPR4, PLPPR5, PLVAP, PMCH, PMEL, PMP2, PNLIPRP3, POLR2B, POU3F3, PPDPFL, PPY, PRDM16, PRF1, PRG2, PRG4, PRKCQ, PRND, PROC, PROK2, PROX1, PRPH, PRRG3, PRSS22, PRSS3, PRSS35, PSCA, PTCRA, PTGER1, PTHLH, PTPN5, PYHIN1, RAB25, RAB3C, RAB44, RADX, RASA4, RASD2, RASL10B, RASSF6, RBM24, RBM38, RBP7, RCN3, RCOR2, RDH12, RDM1, RELN, RERGL, RETN, RGS13, RGS22, RGS5, RGS7, RHCG, RHEX, RIMKLA, RNASE7, RND1, RNF223, ROBO2, ROPN1, ROPN1B, RORC, RP1, RRM2, RSPO4, RTKN2, RYR2, RYR3, S100A1, S100B, S1PR5, SALL1, SAMD3, SBSN, SCARA5, SCG3, SCIMP, SCIN, SCML4, SCN2B, SCN7A, SCNN1G, SCT, SCUBE1, SDK1, SDS, SELE, SELP, SEMA3D, SEMA3G, SERPINB7, SERPIND1, SFRP4, SGCA, SH2D1A, SH2D1B, SH3GL3, SHC3, SHD, SHISA8, SIGLEC1, SIGLEC6, SIGLEC8, SIGLECL1, SIRPG, SKA1, SKA3, SLA2, SLAMF9, SLC10A6, SLC11A1, SLC12A3, SLC14A1, SLC16A12, SLC18A2, SLC22A2, SLC24A5, SLC25A37, SLC25A39, SLC26A9, SLC32A1, SLC35F1, SLC35F3, SLC38A11, SLC38A4, SLC39A12, SLC45A2, SLC45A3, SLC4A1, SLC4A10, SLC5A1, SLC6A1, SLC6A12, SLC6A14, SLC6A3, SLC8A3, SLC9C1, SLCO1C1, SLCO2A1, SLIT2, SLITRK3, SLITRK6, SLPI, SLURP1, SMIM24, SMKR1, SMOC1, SMOC2, SMPD3, SMTNL2, SNAP25, SNCA, SNCB, SNX31, SOX10, SOX11, SOX14, SOX2, SP5, SP7, SPAAR, SPC25, SPIB, SPINK2, SPOCK2, SPOCK3, SPRR1A, SPRR2F, SPRY4, SPSB4, SPTSSB, SSTR1, SSUH2, ST18, ST6GALNAC1, STAB2, STEAP1, STEAP2, STEAP4, STMN2, STRADB, SVOPL, SYCE2, SYN2, SYN3, SYNPR, SYT1, SYT15, SYTL5, TAGLN, TBX21, TCIM, TCL1A, TDO2, TESPA1, TFF1, TFF3, TGM2, THBS2, THBS4, THEM5, THEMIS, THSD4, TICRR, TIFAB, TIGD3, TIGIT, TIMCC, TIMP4, TLL1, TLR10, TLR8, TMEFF2, TMEM132D, TMEM178A, TMEM178B, TMEM210, TMEM238L, TMEM255A, TMIGD2, TMPRSS11E, TMPRSS11F, TMPRSS2, TMPRSS3, TNFAIP6, TNFRSF11B, TNFRSF13B, TNFRSF13C, TNFRSF18, TNFRSF25, TNFRSF4, TNFSF11, TNFSF8, TNFSF9, TNMD, TNN, TNR, TOP2A, TOX3, TPBGL, TPO, TPSAB1, TPSB2, TPSD1, TPSG1, TPTE2, TPX2, TRAT1, TREM1, TREM2, TREML1, TRH, TRIM48, TRIM54, TRIM58, TRIM63, TROAP, TRPA1, TRPC4, TRPC6, TSPAN1, TSPAN11, TSPAN2, TSPAN7, TSPAN8, TTC16, TTK, TTLL10, TTR, TUBAL3, TVP23A, TWIST2, TXK, TYR, TYRP1, UBD, UBE2C, UBL4B, UCN2, UGT8, UNC13A, UNC5A, UNC5D, UPK3A, UTF1, UTS2, VEGFC, VEGFD, VGLL1, VPREB3, VSIG1, VSTM1, VWA5B2, VWF, WDR93, WFDC2, WIF1, WNT11, WNT2, WNT9B, XCL1, XCL2, XCR1, XDH, XPNPEP2, ZC3H12D, ZFP57, ZNF385D, ZNF541, ZNF683, ZNF80, ZP2, ZSWIM2

Column: JCPE-52-1263-s003.docx-5-Nearest_gene
Genes (20): ABHD12B, CLEC19A, DAB2IP, FCER1G, GLT6D1, GRK5, IL37, KCNK1, LAMA2, LDLRAD4, LNPK, NCR2, NELL1, NPY, RAB28, ROBO2, RUNX2, SIGLEC5, TGM3, TRPS1
